Gene lists read by software from the paper's tables and supplementary files (Rummagene). Names were converted to human gene symbols, whatever the organism studied; row order is not kept.

Genes (6): PLD1 PLD2 PLD3 PLD4 PLD5 PLD6
Column: mmc2.xlsx-All_Prey-Bait; mmc2.xlsx-MS_Information-Bait; mmc3.xlsx-Complete_HCIPs_list-Bait
Caption: Supplemental Table S2Complete prey list for human PLDs and PA-based MS experiments

Genes (1329): A2ML1 AAAS AAR2 AARS1 AARS2 AASDHPPT ABCA3 ABCD3 ABCF2 ABHD12 ACAA2 ACACA ACACB ACAD9 ACAT1 ACBD3 ACLY ACOT8 ACOT9 ACOX1 ACP1 ACSL1 ACSL3 ACSL5 ACTA2 ACTBL2 ACTC1 ACTG1 ACTR1A ACTR2 ADAM15 ADCK1 ADGRL2 ADRM1 AFG3L2 AGK AGPAT1 AGPAT2 AGPAT3 AGPS AGTRAP AHSA1 AIFM1 AIMP1 AIP AK6 AKAP8L ALDH18A1 ALDH1B1 ALDH1L2 ALDH2 ALDH3A2 ALDOA ALG1 ALG11 ALG5 ALOX12B ALPI ANKLE2 ANKMY2 ANKRD13A ANXA2 AP1B1 AP3B1 AP3B2 AP3M1 AP3M2 APH1A APMAP APOD APOL2 ARAF ARCN1 ARF3 ARF4 ARFGAP1 ARFIP1 ARHGAP22 ARIH1 ARK2N ARL1 ARL10 ARL5A ARMC10 ARMC6 ARMCX3 ARSA ASNS ASPH ASRGL1 ATAD1 ATAD3A ATP12A ATP13A1 ATP1A1 ATP2A1 ATP2A2 ATP2B1 ATP2B4 ATP2C1 ATP5F1A ATP5F1B ATP5F1C ATP5MF ATP5PB ATP5PO ATP6AP1 ATP6AP2 ATP6V1A ATP6V1H ATXN10 AUP1 AZGP1 B3GALNT2 B3GAT3 B4GALT1 B4GALT4 B4GALT5 B4GAT1 BAG1 BAG2 BAG3 BAG4 BAG5 BAG6 BANF1 BBS7 BCAP31 BCCIP BLMH BOLA2 BPIFA1 BPIFB1 BPIFB4 BPNT2 BRAT1 BRI3BP BSG BZW1 BZW2 C1QBP C1QL1 C5orf15 C6orf120 C6orf89 CACYBP CAD CALR CAND1 CAND2 CANT1 CANX CAPN1 CAPRIN1 CAPZA1 CAPZB CAT CBX3 CCDC134 CCDC47 CCPG1 CCS CCT2 CCT3 CCT4 CCT5 CCT6A CCT6B CCT7 CCT8 CD109 CDC37 CDC42EP1 CDC45 CDC50A CDC5L CDIPT CDK4 CDKAL1 CDS2 CDSN CELA1 CENPB CEPT1 CERS1 CFAP20 CFAP46 CFL1 CHCHD3 CHD1 CHID1 CHP1 CHPF CHPF2 CIP2A CKAP4 CKAP5 CKB CLCC1 CLGN CLN6 CLNS1A CLPB CLPTM1 CLPTM1L CLPX CLTC CLU CNDP2 CNIH4 CNNM3 CNP CNPY3 COA7 COCH COL14A1 COL1A1 COL6A1 COLGALT1 COLGALT2 COMMD3 COMT COPA COPB1 COPB2 COPE COPG1 COPG2 COPS2 COPS3 COPS4 COPS5 COPS7A COQ8A COX15 COXFA4 CPA4 CPD CPNE1 CPNE3 CPSF3 CPT1A CPTP CPVL CREM CRTAP CSE1L CSGALNACT2 CSNK2A1 CTNND1 CTPS1 CUTA CWC22 CYB5D2 CYC1 CYRIB DARS1 DARS2 DCAF1 DCAF16 DCAF5 DCAF7 DCAF8 DCTN2 DCUN1D5 DDB1 DDI2 DDOST DDR2 DDX1 DDX17 DDX20 DDX21 DDX39A DDX3X DDX3Y DDX47 DDX5 DERL2 DES DFFA DGKE DHCR24 DHCR7 DHRS7B DHX15 DHX40 DHX9 DICER1 DIPK1B DIPK2A DIRAS2 DLAT DLD DLST DMBT1 DNAAF10 DNAAF5 DNAJA1 DNAJA2 DNAJA3 DNAJB1 DNAJB11 DNAJB12 DNAJB14 DNAJB2 DNAJB4 DNAJB5 DNAJB6 DNAJB8 DNAJC1 DNAJC10 DNAJC11 DNAJC16 DNAJC3 DNAJC7 DNM2 DOLPP1 DPM1 DRG1 DUSP9 DYM ECD ECH1 ECPAS EDEM3 EEF1A1 EEF1B2 EEF1E1 EEF1G EEF2 EFNB1 EFTUD2 EGFL7 EGLN1 EI24 EIF2B3 EIF2B4 EIF2B5 EIF2S3B EIF3D EIF3G EIF3I EIF4A1 EIF4A2 EIF4A3 EIF5 EIF5A EIF5A2 EIF6 ELAVL1 ELP1 EMC1 EMD ENAH ENDOD1 ENO1 ENO3 ENTPD6 EPDR1 EPRS1 ERAL1 ERAP1 ERGIC1 ERLEC1 ERLIN1 ERLIN2 ERMP1 ERO1A ERP29 ERP44 ESYT1 ESYT2 ETFA ETV6 EXD2 EXOC7 EXT2 EXTL3 FABP5 FADS1 FADS2 FAF1 FAF2 FAHD1 FAHD2A FAHD2B FAM114A2 FAM199X FAM3A FAM3C FANCI FAR1 FAR2 FARP2 FARSA FASN FASTKD2 FASTKD4 FASTKD5 FBXL12 FBXO2 FBXO6 FDFT1 FECH FEM1B FEN1 FHL3 FIGNL1 FIS1 FKBP10 FKBP4 FKBP5 FKBP8 FKBP9 FKRP FLAD1 FLNA FN3K FOXRED2 FUCA2 FXR1 FZD6 FZD8 G3BP2 GAA GALK1 GALNT2 GALNT7 GANAB GAPDH GART GATD1 GATD3 GBA1 GBF1 GCAT GCDH GCLM GCN1 GDAP2 GEMIN4 GET4 GFM1 GFM2 GFPT1 GGCT GGCX GGH GGT7 GINM1 GJA1 GLB1L2 GLG1 GLMN GLT8D1 GLUD1 GMDS GMPS GNAI2 GNAI3 GNB2 GNPAT GOLIM4 GOLPH3 GP1BB GPC4 GPC6 GPD2 GPHRB GPR107 GPS1 GPX8 GRB2 GSTK1 GSTP1 GSTZ1 GTPBP2 GUF1 GUSB H1-1 H1-2 H2AC12 H2AZ2 H2BC3 H2BC9 H3C15 H4C1 HACD3 HACL2 HADHA HADHB HAL HAT1 HAUS6 HAX1 HBB HDDC2 HDHD5 HEATR3 HECTD1 HELZ HERC3 HERC4 HGH1 HIC2 HLA-A HLA-B HLA-C HLA-DQB1 HLA-E HM13 HMOX2 HNRNPA1 HNRNPA1L2 HNRNPA2B1 HNRNPA3 HNRNPC HNRNPCL2 HNRNPF HNRNPH1 HNRNPH2 HNRNPK HNRNPL HNRNPM HNRNPR HNRNPU HP HPF1 HPRT1 HPS6 HSD17B10 HSD17B12 HSD17B4 HSDL1 HSDL2 HSP90AA1 HSP90AB1 HSP90B1 HSPA13 HSPA1B HSPA1L HSPA2 HSPA4 HSPA4L HSPA5 HSPA6 HSPA8 HSPA9 HSPB1 HSPBP1 HSPD1 HSPH1 HTATIP2 HUWE1 HYOU1 IARS1 ICMT IFT56 IGF1R IGF2BP1 IGF2BP3 IGK IKBIP ILF2 ILF3 IMMT IMPA1 IMPA2 IMPDH2 INA IPO4 IPO5 IPO7 IPO8 IPO9 IRAK1 ISYNA1 ITGAV ITGB1 ITM2B ITM2C ITPRIP JCHAIN KBTBD7 KHDRBS1 KHSRP KIFBP KPNA2 KPNB1 LAMB2 LAMC1 LANCL2 LBR LDAH LDHA LDHB LEMD2 LEMD3 LGALS3BP LGMN LGR4 LMAN1 LMAN2 LMAN2L LMBRD2 LMF1 LONP2 LPCAT1 LPCAT2 LPCAT3 LPCAT4 LPGAT1 LRFN3 LRP11 LRPPRC LRRC1 LRRC47 LRRC59 LTF LTN1 LTV1 LYZ MACROH2A1 MAGED1 MAGED2 MAGT1 MAIP1 MAN1A1 MAN1A2 MAN1B1 MAN2A1 MAN2A2 MANBA MANEA MANEAL MAP2K3 MAPK1 MAT2A MAVS MCCC1 MCCC2 MCM3 MCM5 MCM7 MCMBP MDH2 MEN1 METTL13 MFGE8 MFN1 MFN2 MGAT1 MICB MIGA1 MLEC MLF2 MLLT11 MLST8 MMP14 MMS19 MOGS MON2 MOSPD2 MPDU1 MR1 MRPS23 MRPS27 MRPS31 MSH2 MSH6 MT-CO2 MTARC1 MTCH2 MTDH MTFR2 MTHFD1 MTHFD1L MTHFD2 MTHFR MTR MUC5B MYH10 MYH9 MYL12A MYL6 MYO19 NAF1 NAP1L1 NAP1L4 NARS1 NAXE NCCRP1 NCDN NCEH1 NCLN NCSTN NDUFA9 NDUFB11 NDUFS2 NDUFS3 NELFCD NEMP1 NEU1 NGLY1 NID1 NKIRAS2 NLGN2 NME2 NME3 NOM1 NOMO3 NOP2 NOP56 NOP9 NPEPPS NPM1 NPTX1 NRDC NSUN2 NTPCR NUBP2 NUBPL NUCLEOLIN NUDC NUDT19 NUP107 NUP133 NUP155 NUP160 NUP188 NUP210 NUP43 NUP62 NUP85 NUP93 NXPH4 OAT OCLN OPA1 ORC4 ORC5 OS9 OTUB1 OTULIN OXA1L P3H1 P3H3 P4HA1 P4HA2 P4HB PABPC1 PABPC4 PACC1 PAICS PARK7 PBXIP1 PC PCBP1 PCBP2 PCCA PCCB PCDHB11 PCDHB13 PCDHB2 PCDHB3 PCDHB8 PCID2 PCMT1 PCNA PCSK6 PCYOX1 PCYOX1L PCYT1B PDCD2 PDCD4 PDHB PDIA3 PDIA4 PDIA5 PDIA6 PDK1 PDK3 PDP1 PDS5A PELO PEX1 PEX19 PFAS PFDN1 PFDN2 PFDN5 PFKP PFN2 PGAM5 PGAP1 PGAP4 PGM3 PGRMC1 PGRMC2 PGS1 PHB1 PHB2 PHGDH PIGG PIGK PIGS PIGT PIGU PIGX PIH1D1 PIK3CD PIP PJA2 PKM PKP2 PLD1 PLD2 PLD3 PLD4 PLD5 PLD6 PLEC PLOD1 PLOD2 PLOD3 PLS3 PNP PNPLA6 PNPLA7 POF1B POGLUT1 POGLUT2 POLA2 POLD1 POLD3 POLDIP2 POLDIP3 POLR2B POLR2E POMK PON2 PPA1 PPIA PPIB PPM1A PPM1F PPM1G PPP1CA PPP1R15B PPP2CA PPP2R1A PPP2R1B PPP2R2A PPP3CA PPP3CB PPP5C PPP6C PPP6R1 PPP6R3 PPT1 PRAF2 PRDX1 PRDX2 PRDX3 PRDX4 PREB PRKAA1 PRKCI PRKCSH PRKDC PRMT5 PRORP PROS1 PRPF19 PRPH PRPS1 PRPS1L1 PRPS2 PRPSAP1 PRRC2C PRSS2 PRSS3 PRUNE1 PRXL2A PSEN1 PSMA4 PSMA6 PSMA7 PSMB2 PSMC1 PSMC2 PSMC3 PSMC4 PSMC5 PSMC6 PSMD1 PSMD11 PSMD12 PSMD13 PSMD14 PSMD2 PSMD3 PSMD4 PSME2 PTBP1 PTCD3 PTDSS1 PTGES3 PTK7 PTPMT1 PTPN1 PTRH2 PTX3 PYCR1 PYCR2 PYCR3 QPCTL QSOX2 QTRT2 RAB10 RAB14 RAB18 RAB1A RAB29 RAB34 RAB5B RAB5C RAB7A RABGGTA RACK1 RAD18 RAF1 RAI14 RAN RAP1A RAP2B RARS1 RARS2 RBBP4 RBBP7 RBM14 RBM39 RBMX RCC2 RCE1 RCN1 RCN2 RER1 RETREG3 RETSAT RFC2 RFC3 RFC4 RFC5 RFT1 RGP1 RHBDD2 RHOT1 RHOT2 RIMOC1 RMDN3 RNGTT RNH1 RNPS1 RO60 RORA RPAP3 RPL10 RPL10A RPL10L RPL11 RPL12 RPL13 RPL14 RPL17 RPL18 RPL19 RPL21 RPL22 RPL23 RPL23A RPL24 RPL26L1 RPL27 RPL27A RPL29 RPL3 RPL30 RPL31 RPL34 RPL35A RPL37A RPL38 RPL4 RPL5 RPL6 RPL7 RPL7A RPL8 RPLP0 RPLP1 RPLP2 RPN1 RPN2 RPP30 RPS10 RPS11 RPS13 RPS14 RPS15A RPS16 RPS17 RPS18 RPS19 RPS2 RPS20 RPS23 RPS24 RPS25 RPS26 RPS27 RPS27L RPS29 RPS3 RPS3A RPS4X RPS4Y1 RPS4Y2 RPS5 RPS6 RPS7 RPS8 RPS9 RPSA RSPRY1 RTCB RTKN RTN3 RTN4 RUSF1 RUVBL1 RUVBL2 SAAL1 SAE1 SAFB SAMHD1 SBSN SCAMP1 SCAMP2 SCAMP3 SCAMP4 SCAP SCD SCPEP1 SDF2 SDF2L1 SDF4 SDHB SEC11A SEC22B SEC61A1 SEC61B SEC62 SEC63 SEL1L SELENOF SELENON SELENOS SERBP1 SERPINB6 SERPINH1 SF3B3 SFXN1 SFXN4 SGCB SGPL1 SGTA SIDT2 SIGMAR1 SIRT1 SKIC2 SKIC3 SKP1 SLC16A1 SLC1A3 SLC1A5 SLC25A1 SLC25A10 SLC25A11 SLC25A12 SLC25A13 SLC25A19 SLC25A22 SLC25A24 SLC25A3 SLC25A33 SLC25A4 SLC25A40 SLC25A5 SLC25A6 SLC27A3 SLC27A4 SLC2A1 SLC30A6 SLC33A1 SLC35B2 SLC38A7 SLC39A14 SLC39A7 SLC3A2 SLC6A15 SLC75A1 SLC7A5 SLFN11 SLIT2 SLITRK5 SMAD9 SMC1A SMC2 SMC3 SMUG1 SMYD4 SNRPB SNRPD3 SNRPF SNX5 SPAG1 SPCS3 SPHK1 SPNS1 SPTLC1 SPTLC2 SQLE SQSTM1 SRM SRPRA SRPRB SRRM2 SRSF3 SRSF7 SSBP1 SSR1 SSR3 SSR4 SSRP1 ST13 ST6GALNAC4 STARD3NL STAT1 STC2 STIM1 STIM2 STIP1 STK25 STOML2 STON2 STT3A STT3B STUB1 STX17 SUCLA2 SUGT1 SUMF1 SUMF2 SUN2 SUPT16H SURF4 SV2A SYMPK SYNCRIP SYVN1 TAP1 TARBP2 TARDBP TARS1 TARS2 TBC1D15 TBCB TBCD TBR1 TCN1 TCOF1 TCP1 TCTN3 TDRKH TECR TELO2 TEX264 TFRC TGFBR1 THADA THTPA TIMM23 TIMM29 TIMM50 TIMP3 TM7SF2 TM9SF1 TM9SF2 TM9SF3 TM9SF4 TMCO1 TMED1 TMED10 TMEM106B TMEM106C TMEM109 TMEM11 TMEM115 TMEM126B TMEM165 TMEM205 TMEM33 TMEM43 TMEM59 TMEM9 TMPO TMTC3 TMX1 TMX3 TNPO1 TNPO3 TOMM22 TOMM34 TOMM70 TOR1A TOR1AIP1 TOR1AIP2 TOR1B TOR3A TPST1 TRABD TRAP1 TRIM28 TRIM32 TRIM59 TRIP13 TRMT112 TSC2 TSLIG3B TTC1 TTC13 TTC17 TTC27 TTC4 TTI1 TTI2 TTN TTYH3 TUBA1B TUBA1C TUBA3C TUBA4A TUBAL3 TUBB TUBB2A TUBB2B TUBB3 TUBB4A TUBB4B TUBB6 TUBGCP2 TUFM TXN TXNDC16 TXNDC5 UBA1 UBA52 UBAC1 UBAC2 UBE2O UBE3C UBE4A UBTF UBXN1 UBXN8 UCHL1 UCHL5 UCK2 UGDH UGGT1 UGGT2 UMPS UNC45A UQCRC2 URI1 USP11 USP17L7 USP30 USP34 USP7 USP9X UTP25 VAPA VAPB VBP1 VCP VDAC2 VDAC3 VIM VPS16 VPS45 VTN WFS1 WLS XPO1 XPO5 XPO7 XPOT XRCC6 XXYLT1 YBX1 YBX3 YIPF5 YME1L1 YTHDF2 YWHAE YWHAQ YWHAZ ZC3H18 ZCCHC10 ZDHHC13 ZFPL1 ZG16B ZMPSTE24 ZNG1A ZRANB2 ZSWIM8
Column: mmc2.xlsx-All_Prey-Gene_Symbol
Caption: Supplemental Table S2Complete prey list for human PLDs and PA-based MS experiments

Genes (1365): A2ML1 AAAS AAR2 AARS1 AARS2 AASDHPPT ABCA3 ABCD3 ABCF2 ABHD12 ACAA2 ACACA ACACB ACAD10 ACAD9 ACAT1 ACBD3 ACLY ACOT8 ACOT9 ACOX1 ACP1 ACSL1 ACSL3 ACSL5 ACTA2 ACTBL2 ACTC1 ACTG1 ACTR1A ACTR2 ADAM15 ADCK1 ADGRL2 ADRM1 AFG3L2 AGK AGPAT1 AGPAT2 AGPAT3 AGPS AGTRAP AHSA1 AIFM1 AIMP1 AIP AK6 AKAP8L ALDH18A1 ALDH1B1 ALDH1L2 ALDH2 ALDH3A2 ALDOA ALG1 ALG11 ALG14 ALG5 ALOX12B ALPI ANKLE2 ANKMY2 ANKRD13A ANXA1 ANXA2 AP1B1 AP3B1 AP3B2 AP3M1 AP3M2 APH1A APMAP APOD APOL2 ARAF ARCN1 ARF3 ARF4 ARFGAP1 ARFIP1 ARHGAP22 ARIH1 ARK2N ARL1 ARL10 ARL5A ARMC10 ARMC6 ARMCX3 ARSA ASNS ASPH ASRGL1 ATAD1 ATAD3A ATP12A ATP13A1 ATP1A1 ATP2A1 ATP2A2 ATP2B1 ATP2B4 ATP2C1 ATP5F1A ATP5F1B ATP5F1C ATP5MF ATP5PB ATP5PO ATP6AP1 ATP6AP2 ATP6V1A ATP6V1H ATXN10 AUP1 AZGP1 B3GALNT2 B3GAT3 B4GALT1 B4GALT4 B4GALT5 B4GAT1 BAG1 BAG2 BAG3 BAG4 BAG5 BAG6 BANF1 BBS7 BCAP31 BCCIP BLMH BOLA2 BPIFA1 BPIFB1 BPIFB4 BPNT2 BRAT1 BRI3BP BSG BZW1 BZW2 C1QBP C1QL1 C1QTNF1 C5orf15 C6orf120 C6orf89 CACYBP CAD CALR CALU CAND1 CAND2 CANT1 CANX CAPN1 CAPRIN1 CAPZA1 CAPZB CAT CBX3 CCDC134 CCDC47 CCDC62 CCPG1 CCS CCT2 CCT3 CCT4 CCT5 CCT6A CCT6B CCT7 CCT8 CD109 CDC37 CDC42EP1 CDC45 CDC50A CDC5L CDIPT CDK4 CDKAL1 CDS2 CDSN CELA1 CENPB CEP19 CEPT1 CERS1 CFAP20 CFAP46 CFL1 CHCHD3 CHD1 CHID1 CHP1 CHPF CHPF2 CIP2A CKAP4 CKAP5 CKB CLCC1 CLGN CLN6 CLNS1A CLPB CLPTM1 CLPTM1L CLPX CLSTN1 CLTC CLU CNDP2 CNIH4 CNNM3 CNP CNPY3 COA7 COCH COL14A1 COL1A1 COL6A1 COLGALT1 COLGALT2 COMMD3 COMT COPA COPB1 COPB2 COPE COPG1 COPG2 COPS2 COPS3 COPS4 COPS5 COPS7A COQ8A COX15 COXFA4 CPA4 CPD CPNE1 CPNE3 CPSF3 CPT1A CPTP CPVL CREM CRTAP CSE1L CSGALNACT2 CSNK2A1 CTNND1 CTPS1 CUTA CWC22 CYB5D2 CYC1 CYRIB DARS1 DARS2 DCAF1 DCAF16 DCAF5 DCAF7 DCAF8 DCTN2 DCUN1D5 DDB1 DDI2 DDOST DDR2 DDX1 DDX17 DDX20 DDX21 DDX39A DDX3X DDX3Y DDX47 DDX5 DERL2 DES DFFA DGKE DHCR24 DHCR7 DHRS7B DHX15 DHX40 DHX9 DICER1 DIPK1B DIPK2A DIRAS2 DLAT DLD DLST DMBT1 DNAAF10 DNAAF5 DNAJA1 DNAJA2 DNAJA3 DNAJB1 DNAJB11 DNAJB12 DNAJB14 DNAJB2 DNAJB4 DNAJB5 DNAJB6 DNAJB8 DNAJC1 DNAJC10 DNAJC11 DNAJC16 DNAJC3 DNAJC7 DNM2 DOLPP1 DPM1 DRG1 DUSP9 DYM ECD ECH1 ECPAS EDEM3 EEF1A1 EEF1B2 EEF1E1 EEF1G EEF2 EFNB1 EFTUD2 EGFL7 EGLN1 EI24 EIF2B3 EIF2B4 EIF2B5 EIF2S3B EIF3D EIF3G EIF3I EIF4A1 EIF4A2 EIF4A3 EIF5 EIF5A EIF5A2 EIF6 ELAVL1 ELP1 EMC1 EMD ENAH ENDOD1 ENO1 ENO3 ENTPD6 EPDR1 EPRS1 ERAL1 ERAP1 ERGIC1 ERLEC1 ERLIN1 ERLIN2 ERMP1 ERO1A ERP29 ERP44 ESYT1 ESYT2 ETFA ETV6 EXD2 EXOC7 EXT2 EXTL3 FABP5 FADS1 FADS2 FAF1 FAF2 FAHD1 FAHD2A FAHD2B FAM114A2 FAM199X FAM234B FAM3A FAM3C FANCI FAR1 FAR2 FARP2 FARSA FASN FASTKD2 FASTKD4 FASTKD5 FBXL12 FBXO2 FBXO6 FDFT1 FECH FEM1B FEN1 FHL3 FIGNL1 FIS1 FKBP10 FKBP4 FKBP5 FKBP8 FKBP9 FKRP FKTN FLAD1 FLNA FN3K FNDC3A FOXRED2 FUCA2 FXR1 FZD6 FZD8 G3BP2 GAA GALK1 GALNT2 GALNT7 GANAB GAPDH GART GATD1 GATD3 GBA1 GBF1 GCAT GCDH GCLM GCN1 GDAP2 GEMIN4 GET4 GFM1 GFM2 GFPT1 GGCT GGCX GGH GGT7 GINM1 GJA1 GLB1L2 GLG1 GLMN GLT8D1 GLUD1 GMDS GMPS GNAI2 GNAI3 GNB2 GNG4 GNPAT GOLIM4 GOLPH3 GP1BB GPC4 GPC6 GPD2 GPHRB GPR107 GPS1 GPX8 GRB2 GSTK1 GSTP1 GSTZ1 GTPBP2 GUF1 GUSB H1-1 H1-2 H2AC12 H2AZ2 H2BC3 H2BC9 H3C15 H4C1 HACD3 HACL2 HADHA HADHB HAL HAT1 HAUS6 HAX1 HBB HDDC2 HDHD5 HEATR3 HECTD1 HELZ HERC3 HERC4 HGH1 HIC2 HLA-A HLA-B HLA-C HLA-DQB1 HLA-DRB1 HLA-E HM13 HMOX2 HNRNPA1 HNRNPA1L2 HNRNPA2B1 HNRNPA3 HNRNPC HNRNPCL2 HNRNPF HNRNPH1 HNRNPH2 HNRNPK HNRNPL HNRNPM HNRNPR HNRNPU HP HPF1 HPRT1 HPS6 HSD17B10 HSD17B12 HSD17B4 HSDL1 HSDL2 HSP90AA1 HSP90AB1 HSP90B1 HSPA13 HSPA1B HSPA1L HSPA2 HSPA4 HSPA4L HSPA5 HSPA6 HSPA8 HSPA9 HSPB1 HSPBP1 HSPD1 HSPH1 HTATIP2 HUWE1 HYOU1 IARS1 ICMT IFT56 IGF1R IGF2BP1 IGF2BP3 IGK IKBIP ILF2 ILF3 IMMT IMPA1 IMPA2 IMPDH2 INA IPO4 IPO5 IPO7 IPO8 IPO9 IRAK1 ISYNA1 ITGAV ITGB1 ITM2B ITM2C ITPRIP JCHAIN KBTBD7 KHDRBS1 KHSRP KIAA2013 KIFBP KPNA2 KPNB1 LAMB2 LAMC1 LANCL2 LARP4 LBR LDAH LDHA LDHB LEMD2 LEMD3 LGALS3BP LGMN LGR4 LMAN1 LMAN2 LMAN2L LMBRD2 LMF1 LONP2 LPCAT1 LPCAT2 LPCAT3 LPCAT4 LPGAT1 LPIN3 LRFN3 LRP11 LRPPRC LRRC1 LRRC47 LRRC59 LTF LTN1 LTV1 LYZ MACROH2A1 MAGED1 MAGED2 MAGT1 MAIP1 MAN1A1 MAN1A2 MAN1B1 MAN2A1 MAN2A2 MANBA MANEA MANEAL MAP2K3 MAPK1 MAT2A MAVS MCCC1 MCCC2 MCM3 MCM5 MCM7 MCMBP MDH2 MEN1 METTL13 MFGE8 MFN1 MFN2 MGAT1 MICB MIGA1 MLEC MLF2 MLLT11 MLST8 MMP14 MMS19 MOGS MON2 MOSPD2 MPDU1 MR1 MRPS23 MRPS27 MRPS31 MSH2 MSH6 MT-CO2 MTARC1 MTCH2 MTDH MTFR2 MTHFD1 MTHFD1L MTHFD2 MTHFR MTMR3 MTR MUC5B MYH10 MYH9 MYL12A MYL6 MYO19 NAF1 NAP1L1 NAP1L4 NARS1 NAXE NCCRP1 NCDN NCEH1 NCLN NCSTN NDUFA9 NDUFB10 NDUFB11 NDUFS2 NDUFS3 NELFCD NEMP1 NEU1 NGLY1 NID1 NKIRAS2 NLGN2 NME2 NME3 NOM1 NOMO3 NOP2 NOP56 NOP9 NPEPPS NPM1 NPTX1 NRDC NSUN2 NTPCR NUBP2 NUBPL NUCLEOLIN NUDC NUDCD2 NUDT19 NUP107 NUP133 NUP155 NUP160 NUP188 NUP210 NUP43 NUP62 NUP85 NUP93 NXPH4 OAT OCLN OPA1 ORC4 ORC5 OS9 OTUB1 OTULIN OXA1L P3H1 P3H3 P4HA1 P4HA2 P4HB PABPC1 PABPC4 PACC1 PAICS PAM16 PANK4 PARK7 PBXIP1 PC PCBP1 PCBP2 PCCA PCCB PCDHB11 PCDHB13 PCDHB2 PCDHB3 PCDHB8 PCID2 PCMT1 PCNA PCSK6 PCYOX1 PCYOX1L PCYT1B PDCD2 PDCD4 PDHB PDIA3 PDIA4 PDIA5 PDIA6 PDK1 PDK3 PDP1 PDS5A PELO PEX1 PEX19 PFAS PFDN1 PFDN2 PFDN5 PFKP PFN2 PGAM5 PGAP1 PGAP4 PGM3 PGRMC1 PGRMC2 PGS1 PHB1 PHB2 PHGDH PIGG PIGK PIGS PIGT PIGU PIGX PIH1D1 PIK3CD PIP PJA2 PKM PKP2 PLD1 PLD2 PLD3 PLD4 PLD5 PLD6 PLEC PLOD1 PLOD2 PLOD3 PLS3 PMPCB PNP PNPLA6 PNPLA7 POF1B POGLUT1 POGLUT2 POLA2 POLD1 POLD3 POLDIP2 POLDIP3 POLR2B POLR2E POMK PON2 PPA1 PPIA PPIB PPM1A PPM1F PPM1G PPP1CA PPP1R15B PPP2CA PPP2R1A PPP2R1B PPP2R2A PPP3CA PPP3CB PPP5C PPP6C PPP6R1 PPP6R3 PPT1 PRAF2 PRDX1 PRDX2 PRDX3 PRDX4 PREB PRKAA1 PRKCI PRKCSH PRKDC PRMT5 PRORP PROS1 PRPF19 PRPH PRPS1 PRPS1L1 PRPS2 PRPSAP1 PRRC2C PRSS2 PRSS3 PRUNE1 PRXL2A PSEN1 PSEN2 PSMA4 PSMA6 PSMA7 PSMA8 PSMB2 PSMC1 PSMC2 PSMC3 PSMC4 PSMC5 PSMC6 PSMD1 PSMD11 PSMD12 PSMD13 PSMD14 PSMD2 PSMD3 PSMD4 PSME2 PTBP1 PTCD3 PTDSS1 PTGES3 PTK7 PTPMT1 PTPN1 PTRH2 PTX3 PYCR1 PYCR2 PYCR3 QPCTL QSOX2 QTRT2 RAB10 RAB14 RAB18 RAB1A RAB29 RAB32 RAB34 RAB5A RAB5B RAB5C RAB7A RABGGTA RACK1 RAD18 RAF1 RAI14 RAN RAP1A RAP2B RARS1 RARS2 RBBP4 RBBP7 RBM14 RBM39 RBMX RCC2 RCE1 RCN1 RCN2 RER1 RETREG3 RETSAT RFC2 RFC3 RFC4 RFC5 RFT1 RGP1 RHBDD2 RHOT1 RHOT2 RIMOC1 RMDN3 RNGTT RNH1 RNPS1 RO60 RORA RPAP3 RPL10 RPL10A RPL10L RPL11 RPL12 RPL13 RPL14 RPL17 RPL18 RPL19 RPL21 RPL22 RPL23 RPL23A RPL24 RPL26L1 RPL27 RPL27A RPL29 RPL3 RPL30 RPL31 RPL34 RPL35A RPL37A RPL38 RPL4 RPL5 RPL6 RPL7 RPL7A RPL8 RPLP0 RPLP1 RPLP2 RPN1 RPN2 RPP30 RPS10 RPS11 RPS13 RPS14 RPS15A RPS16 RPS17 RPS18 RPS19 RPS2 RPS20 RPS23 RPS24 RPS25 RPS26 RPS27 RPS27L RPS29 RPS3 RPS3A RPS4X RPS4Y1 RPS4Y2 RPS5 RPS6 RPS7 RPS8 RPS9 RPSA RSPRY1 RTCB RTKN RTN3 RTN4 RUSF1 RUVBL1 RUVBL2 SAAL1 SAE1 SAFB SAMHD1 SBSN SCAMP1 SCAMP2 SCAMP3 SCAMP4 SCAP SCARB2 SCD SCPEP1 SDF2 SDF2L1 SDF4 SDHB SEC11A SEC22B SEC61A1 SEC61A2 SEC61B SEC62 SEC63 SEL1L SELENOF SELENON SELENOS SERBP1 SERPINB6 SERPINH1 SF3B3 SFXN1 SFXN4 SGCB SGPL1 SGTA SIDT2 SIGMAR1 SIRT1 SKIC2 SKIC3 SKP1 SLC16A1 SLC1A3 SLC1A5 SLC25A1 SLC25A10 SLC25A11 SLC25A12 SLC25A13 SLC25A19 SLC25A22 SLC25A24 SLC25A3 SLC25A33 SLC25A4 SLC25A40 SLC25A5 SLC25A6 SLC27A3 SLC27A4 SLC2A1 SLC30A6 SLC33A1 SLC35B2 SLC35F6 SLC38A7 SLC39A14 SLC39A7 SLC3A2 SLC6A15 SLC75A1 SLC7A5 SLFN11 SLIT2 SLITRK5 SMAD9 SMC1A SMC2 SMC3 SMUG1 SMYD4 SNRPB SNRPD3 SNRPF SNX5 SPAG1 SPCS3 SPHK1 SPNS1 SPTLC1 SPTLC2 SQLE SQSTM1 SRM SRPRA SRPRB SRRM2 SRSF3 SRSF7 SSBP1 SSR1 SSR3 SSR4 SSRP1 ST13 ST6GALNAC4 STARD3NL STAT1 STC2 STIM1 STIM2 STIP1 STK25 STOML2 STON2 STT3A STT3B STUB1 STX17 SUCLA2 SUGT1 SUMF1 SUMF2 SUN2 SUPT16H SURF4 SV2A SYMPK SYNCRIP SYVN1 TAP1 TARBP2 TARDBP TARS1 TARS2 TBC1D15 TBCB TBCD TBR1 TCN1 TCOF1 TCP1 TCTN3 TDRKH TECR TELO2 TEX264 TFRC TGFBR1 THADA THTPA TIMM23 TIMM29 TIMM50 TIMP3 TM7SF2 TM9SF1 TM9SF2 TM9SF3 TM9SF4 TMCO1 TMED1 TMED10 TMEM106B TMEM106C TMEM109 TMEM11 TMEM115 TMEM126B TMEM147 TMEM165 TMEM205 TMEM245 TMEM33 TMEM43 TMEM59 TMEM9 TMPO TMPPE TMTC3 TMX1 TMX3 TNPO1 TNPO3 TOMM22 TOMM34 TOMM70 TOR1A TOR1AIP1 TOR1AIP2 TOR1B TOR3A TPST1 TRABD TRAP1 TRIM28 TRIM32 TRIM59 TRIM8 TRIP13 TRMT112 TSC2 TSLIG3B TTC1 TTC13 TTC17 TTC27 TTC3 TTC4 TTI1 TTI2 TTN TTYH3 TUBA1B TUBA1C TUBA3C TUBA4A TUBAL3 TUBB TUBB2A TUBB2B TUBB3 TUBB4A TUBB4B TUBB6 TUBGCP2 TUFM TXN TXNDC16 TXNDC5 UBA1 UBA52 UBAC1 UBAC2 UBE2L3 UBE2O UBE3C UBE4A UBTF UBXN1 UBXN8 UCHL1 UCHL5 UCK2 UGDH UGGT1 UGGT2 UGT8 UMPS UNC45A UQCRC2 URI1 USP11 USP17L7 USP30 USP34 USP7 USP9X UTP25 VAPA VAPB VBP1 VCP VDAC2 VDAC3 VIM VPS16 VPS45 VTN WFS1 WLS XPO1 XPO5 XPO7 XPOT XRCC6 XXYLT1 YBX1 YBX3 YIPF5 YME1L1 YTHDF2 YWHAE YWHAQ YWHAZ ZC3H18 ZCCHC10 ZDHHC13 ZFPL1 ZG16B ZMPSTE24 ZNG1A ZRANB2 ZSWIM8
Column: mmc2.xlsx-MS_Information-Gene_Symbol
Caption: Supplemental Table S2Complete prey list for human PLDs and PA-based MS experiments

Genes (5): PLD1 PLD2 PLD3 PLD5 PLD6
Column: mmc4.xlsx-PLD_family-PLD_isoform-Bait
Caption: Supplemental Table S4Comparison of the PLDs HCIPs in BioPlex

Genes (170): ACKR5 ACP3 ADCY8 AHCYL1 AKAP11 ANKS3 ARL8B ASIC2 ASRGL1 ATG7 ATG9B ATP12A BACH2 BAG2 BAG5 BSG BSND C3AR1 C3orf52 C5AR2 CACNG5 CACNG7 CALHM4 CALML3 CALML5 CAMK2A CANX CAPN12 CCDC107 CCDC85A CD6 CDH5 CDH8 CDK5RAP3 CHRM3 CHRNA3 CHRNA4 CHRNB4 CIB2 CLSTN1 COL6A2 CRAT CRYAB CRYBG1 CRYL1 CSNK1E CXCR4 DGCR2 DNAJA1 DNAJA2 DNAJB4 DNAJB5 DNAJC7 DOP1B DSG4 DUSP14 DYNLT1 DYNLT2B ECHDC1 EIF2B5 ENGASE FAXC FBP1 FTL GAA GDPD3 GGT7 GPR156 GPR45 GPT H1-5 H2AC11 H3-7 HAVCR2 HEATR3 HEPHL1 HERC4 HLA-DRA HSPA1B HSPA1L HSPA2 HSPA5 HSPA8 HSPB8 IL27RA INSYN1 JMJD8 KCNA4 KCNC4 KCNE4 KCNS3 KCTD17 LPCAT3 LRP3 LRRC15 LRRC55 LSMEM2 LTBP2 LURAP1 LYG2 MACROH2A1 MAGEA9 MAGEE2 MCC MDM4 MICB MIER2 MME MSH5 NEU2 NPC1 OSBPL5 P2RX4 PADI3 PBXIP1 PCBP3 PDP1 PER2 PEX19 PITHD1 PKP1 PKP3 PLCD1 PRKAR1B PTGES3 RAMP3 RHEX RYK S100A3 SCN4A SELENBP1 SERPINA3 SERPINB13 SF3B3 SFN SIDT2 SIRT1 SLC31A1 SLC9A6 SPACA1 SPC24 SPINK5 SPPL2B STK16 STUB1 TCIRG1 TDRKH TEX264 TGM1 TGM3 TMEM169 TMEM63C TMEM74 TNFRSF19 TRIM29 TSPAN3 TSPAN7 TTC9C TTYH1 TUBA4A TUBB TUBB2A TUBB2B TUBB4B UBE2O VCPIP1 VSIG8 ZCCHC10 ZNRD2 ZRANB2
Column: mmc4.xlsx-PLD_family-BioPlex-Prey
Caption: Supplemental Table S4Comparison of the PLDs HCIPs in BioPlex

Genes (11): AKAP11 BACH2 DNAJB5 GPT HEATR3 PLD1 PRKAR1B SIRT1 TEX264 UBE2O ZRANB2
Column: mmc4.xlsx-PLD1-Unnamed_5
Caption: Supplemental Table S4Comparison of the PLDs HCIPs in BioPlex

Genes (40): AHCYL1 ANKS3 ASIC2 BACH2 C5AR2 CACNG5 CCDC85A CD6 CDH5 CLSTN1 CXCR4 DOP1B EIF2B5 FAXC FTL GPR156 HEATR3 INSYN1 KCNA4 KCTD17 LTBP2 LURAP1 MAGEA9 MCC MIER2 OSBPL5 PER2 PLD1 PTGES3 RHEX RYK SLC31A1 SPACA1 TEX264 TMEM63C TMEM74 TNFRSF19 UBE2O ZCCHC10 ZRANB2
Column: mmc4.xlsx-PLD1-Unnamed_6
Caption: Supplemental Table S4Comparison of the PLDs HCIPs in BioPlex

Genes (19): ASRGL1 CAMK2A DNAJA2 DNAJB4 DNAJB5 DNAJC7 DYNLT1 DYNLT2B HERC4 HSPA1B HSPA1L HSPA2 HSPA8 PDP1 PLD2 STUB1 TUBB VCPIP1 VSIG8
Column: mmc4.xlsx-PLD2-Unnamed_5
Caption: Supplemental Table S4Comparison of the PLDs HCIPs in BioPlex

Genes (53): ACKR5 ASIC2 ATG7 BAG2 BAG5 BSG BSND CACNG5 CACNG7 CCDC107 CDH5 CDH8 CDK5RAP3 CHRM3 CIB2 COL6A2 CRYL1 CXCR4 DNAJA1 DNAJA2 DNAJC7 EIF2B5 FTL GPR156 GPR45 HAVCR2 HLA-DRA HSPB8 INSYN1 KCNE4 LURAP1 MAGEA9 MDM4 PLD2 PTGES3 RAMP3 SF3B3 SPC24 STK16 TEX264 TMEM169 TMEM63C TMEM74 TNFRSF19 TSPAN3 TTC9C TUBA4A TUBB TUBB2A TUBB2B TUBB4B ZCCHC10 ZNRD2
Column: mmc4.xlsx-PLD2-Unnamed_6
Caption: Supplemental Table S4Comparison of the PLDs HCIPs in BioPlex

Genes (42): ACP3 ARL8B ATG9B CALHM4 CALML3 CALML5 CAPN12 CRAT CRYAB CRYBG1 CSNK1E DSG4 DUSP14 ECHDC1 ENGASE FBP1 GDPD3 H1-5 H2AC11 H3-7 HEPHL1 LPCAT3 LRRC15 LYG2 MACROH2A1 NEU2 NPC1 PADI3 PITHD1 PKP1 PKP3 PLCD1 S100A3 SELENBP1 SERPINA3 SERPINB13 SPINK5 TGM1 TGM3 TRIM29 TSPAN7 VSIG8
Column: mmc4.xlsx-PLD5-Unnamed_5
Caption: Supplemental Table S4Comparison of the PLDs HCIPs in BioPlex

Genes (10): ATP12A CANX GGT7 HSPA5 JMJD8 MICB PBXIP1 PCBP3 PLD6 TDRKH
Column: mmc4.xlsx-PLD6-Unnamed_5
Caption: Supplemental Table S4Comparison of the PLDs HCIPs in BioPlex

Genes (29): ADCY8 C3AR1 C3orf52 CHRNA3 CHRNA4 CHRNB4 DGCR2 GAA GGT7 IL27RA KCNC4 KCNS3 LRP3 LRRC55 MAGEE2 MME MSH5 P2RX4 PBXIP1 PEX19 PLD6 SCN4A SFN SIDT2 SLC9A6 SPPL2B TCIRG1 TDRKH TTYH1
Column: mmc4.xlsx-PLD6-Unnamed_6
Caption: Supplemental Table S4Comparison of the PLDs HCIPs in BioPlex

Genes (185): ACACA ACTA2 ACTG1 AIP ALDH3A2 ANKS3 ANXA2 AP3B1 AP3B2 AP3M1 ARHGAP22 ARMCX3 ATP5F1B BAG2 BAG3 BCAT1 CACYBP CAND1 CAND2 CDC5L CDSN CENPB CFAP20 CFAP46 CKAP4 CLNS1A COPS3 CREM CSNK2A1 DCAF1 DCAF16 DDB1 DDX17 DDX3Y DDX5 DHX15 DHX9 DIRAS2 DMBT1 DNAJA1 DNAJA2 DNAJC7 ECD EEF1A1 EIF2B3 EIF2B4 ENO1 FARP2 FAU FEM1B FKBP5 FKBP8 GAPDH GAPDHS GEMIN4 GGCT H1-1 H1-2 H2AC12 H2BC3 H4C1 HACD3 HADHA HADHB HEATR3 HNRNPC HNRNPD HNRNPH2 HNRNPK HNRNPU HSP90AA1 HSP90AB1 HSP90B1 HSPA1B HSPA1L HSPA2 HSPA5 HSPA8 HSPA9 HSPB1 HSPD1 HSPH1 IGF2BP3 IPO4 IPO5 IPO7 IPO9 LRIG2 LRPPRC LYZ MCCC1 MCCC2 MRPS23 MRPS31 MTHFD2 NAF1 NTPCR NUCLEOLIN PABPC1 PC PCCB PHB1 PIH1D1 PJA2 PKM PLD1 PPM1G PPP2R2A PPP5C PPP6R3 PRDX1 PRDX2 PRMT5 PRSS2 PRSS3 PSMC2 RCC2 RNH1 RPL10 RPL10A RPL11 RPL12 RPL14 RPL17 RPL18 RPL22 RPL23 RPL23A RPL24 RPL27 RPL27A RPL30 RPL6 RPL7 RPL7A RPN1 RPS13 RPS14 RPS15 RPS15A RPS16 RPS17 RPS18 RPS20 RPS24 RPS25 RPS27 RPS27L RPS3 RPS3A RPS4X RPS8 RUVBL1 RUVBL2 SF3B3 SGPL1 SIDT2 SIRT1 SLC25A3 SLC25A5 SLC25A6 SLC3A2 SNRPD3 STIP1 STUB1 TBR1 TCOF1 TCP1 TMEM109 TMPO TUBA1C TUBB TUBB2B TUBB4B TUBB6 TUFM TXN UBA52 UBE2O UBTF USP34 YWHAE ZC3H18 ZCCHC10 ZSWIM8
Column: mmc1.xlsx-PLD1_Experiment_1-Gene_Symbol
Caption: Supplemental Table S1Complete peptide identification list for human PLDs and PA-based MS experiments

Genes (325): ACACA ACTA2 ACTG1 AIP ALDH3A2 ALDOA ANKMY2 ANXA1 ANXA2 AP3B1 AP3B2 AP3M1 AP3M2 APOD ARFIP1 ARHGAP22 ARIH1 ARK2N ARMCX3 ATAD3A ATP1A1 ATP5F1B AZGP1 B3GALT6 BAG2 BAG3 BAG5 BLMH BPIFA1 BPIFB1 BPIFB4 BZW2 CACYBP CAND1 CAND2 CAPN1 CAPZA1 CAT CDC5L CDSN CFAP20 CHD1 CHD3 CKAP4 CLNS1A CLU COPS4 CPA4 CPT1A CSNK2A1 CUL2 CWC22 DAP3 DCAF1 DCAF16 DCAF5 DDB1 DDR2 DDX17 DDX21 DDX3Y DDX41 DDX47 DDX5 DHX15 DHX9 DIRAS2 DMBT1 DNAJA1 DNAJA2 DNAJA3 DNAJC7 ECD ECM1 EEF1A1 EEF2 EFTUD2 EIF2B3 EIF2B4 EIF2B5 EIF4A2 EXOG FABP5 FARP2 FEM1B FKBP5 FKBP8 GAPDH GCFC2 GDI2 GDPD3 GEMIN4 GGCT GMNN H1-1 H1-2 H2AC12 H2BC3 H4C1 HACD3 HADHA HADHB HAL HEATR3 HNRNPC HNRNPCL2 HNRNPH2 HNRNPK HNRNPM HNRNPR HNRNPU HP HSP90AA1 HSP90AB1 HSP90B1 HSPA1B HSPA1L HSPA2 HSPA4 HSPA5 HSPA8 HSPA9 HSPB1 HSPD1 HSPH1 IDE IGF2BP1 IGF2BP3 ILF2 ILF3 IPO4 IPO5 IPO7 IPO9 JCHAIN KHSRP KPNA2 KRT78 LCN15 LEO1 LGALS3BP LGR4 LRPPRC LRRC59 LTF LTV1 LYZ MAGED1 MCCC1 MCCC2 MCM3 MRPS22 MRPS23 MRPS27 MRPS31 MRPS7 MTHFR MTREX MUC5B MUCL1 NACA NAF1 NAP1L1 NCBP1 NCCRP1 NKTR NOC2L NOM1 NPM1 NRDC NSUN2 NUCLEOLIN OTUD6B PABPC1 PARK7 PC PCBP1 PCBP2 PCCA PCCB PHB1 PIP PITHD1 PIWIL2 PJA2 PKM PLD1 PLD2 PNN PNP PPM1G PPP1R15B PPP2R2A PPP5C PPP6R1 PPP6R3 PRDX1 PRDX2 PRDX4 PRKAR1B PRMT5 PRPF19 PRSS2 PRSS3 PSMA5 PSMA6 PSMA7 PSMA8 PSMB3 PSMC2 PSMD2 PTCD3 PTGES3 RBMX RCN1 RETREG3 RNF187 RNH1 RNPS1 RPAP3 RPL10 RPL10A RPL11 RPL12 RPL13 RPL14 RPL17 RPL18 RPL22 RPL23 RPL23A RPL24 RPL26L1 RPL27 RPL27A RPL31 RPL4 RPL6 RPL7 RPL7A RPL8 RPL9 RPLP0 RPN1 RPS11 RPS13 RPS14 RPS16 RPS18 RPS2 RPS20 RPS23 RPS25 RPS27 RPS3 RPS3A RPS4X RPS4Y1 RPS4Y2 RPS6 RPS7 RPS8 RPS9 RPSA RRP1 RUVBL1 RUVBL2 SBSN SDAD1 SERBP1 SET SF3A1 SF3B1 SF3B3 SGPL1 SIDT2 SIRT1 SLC25A1 SLC25A3 SLC25A5 SLC25A6 SLC3A2 SLPI SMAD9 SMC2 SNRPB SQSTM1 SRRM2 SRSF7 STIP1 STUB1 TBC1D15 TBR1 TCHH TCN1 TECR TMPO TNPO1 TPM2 TRIM25 TRIM28 TTC4 TUBA1C TUBB TUBB2B TUBB4B TUBB6 TUBG1 TUFM UBA52 UBE2O UBTF UNC13A UTP25 VIM XPOT XRCC5 YWHAE YWHAQ YWHAZ ZC3H18 ZCCHC10 ZG16B ZRANB2 ZSWIM8
Column: mmc1.xlsx-PLD1_Experiment_2-Gene_Symbol
Caption: Supplemental Table S1Complete peptide identification list for human PLDs and PA-based MS experiments

Paper: PMC8864472 (part 1 of 3)
